Paper: PMC9221222
Source: Rummagene, which extracts columns of genes from supplementary tables. Genes are given as human symbols even where the study used another organism, and not in the table's order.

Column: cancers-14-02987.nxml--Target
Caption: the 3D-Epoxy-Polymer-coated glass slides (PolyAN, Berlin Germany), the direct immobilization of the antibody (see **Table 1**)  Antibodies and their clone ID and conjugation used for Western blot (WB), immunomagnetic isolation (IM), or antibody microarray (MA)CD9CD63CD81PSMATSG101EpCAMROR1CD24Her2NCAMNCAM-L1CA125CA72-4IC moanti-moanti-rb
Genes (10): CD24, CD63, CD81, CD9, FOLH1, L1CAM, MUC16, NCAM1, ROR1, TSG101
